Paper: PMC3480875
Gene lists read by software from the paper's tables and supplementary files (Rummagene). Names were converted to human gene symbols, whatever the organism studied; row order is not kept.

Column: bmi-7-2012-127.nxml--Gene_symbol
Caption: gene names were obtained from the Human Genome Organization Nomenclature Committee (HGNC) website (www.genenames.org). **Table 2**  Genes observed in all the five gene information sources for knowledge building insights on arsenic toxicity to keratinocytes and melanocytesABCC1ATMBRCA1BRCA2CASP2CDH1EEF1A1ERCC5IGFBP7LTAMAPK9MSH5RAC1XPC
Genes (14): IGFBP7 MSH5 LTA MAPK9 BRCA2 XPC ABCC1 CDH1 CASP2 BRCA1 EEF1A1 RAC1 ERCC5 ATM
